Paper: PMC9313526 (part 2 of 7)
Gene lists read by software from the paper's tables and supplementary files (Rummagene). Names were converted to human gene symbols, whatever the organism studied; row order is not kept.

Column: elife-68035-supp1.xlsx-vs_hAEC-gene_symbol_1
Genes (2195): PDZRN3 ZNF25 TMPRSS11E TAGLN2 NFKBIZ ABCB9 TLR3 GREP1 LBX2 SENP7 GPR135 PLEKHN1 CRELD2 RHBDL2 CYTH1 BLTP1 EPAS1 ARHGAP31 RNF224 CDH11 PDE4DIP SLC66A2 PAQR7 BMP1 TYMP HSF4 NSG1 MUC16 GRAMD2B LGALS3BP PLBD2 MYO9A MED15 TCEA3 ZNF44 ARMCX3 ADCY4 FANK1 TNC EPSTI1 NMRK1 GPC5 JPH2 GABRP PPP1R14C RIMBP3 PHLDA3 OVCH2 RETREG1 SPRYD3 GTF2IRD2 PDE10A GPNMB FUCA1 SLC16A3 LRP11 CASP4 USP40 MEGF6 CD27 TRIM38 MMRN2 TNF FITM2 NOL3 KLF4 ZNF396 GPR87 PEBP4 PTPN18 MEIS2 INO80B GJA5 SLC16A11 PADI1 DSP HCFC2 SLITRK6 TFAP2A MT-ND6 OSR1 CPXM2 MXD4 TMEM131 SMYD2 TGFA KLF9 COL16A1 KDELR3 SCARA3 GPR68 PLAAT2 SYTL3 PDZK1 HEY1 ENDOD1 RNF13 HACD4 C6orf89 ENTPD5 CLIP4 RNF6 EFS SMPDL3A DCN TMEM79 ADGRA2 IGSF3 XPC HFE EVA1A UFL1 PLA2R1 P2RY2 IFIT5 TNS4 TPM1 MYOCD B3GNT8 JOSD2 REEP5 TCEAL3 DRC11 ART4 ZNF471 IL22RA1 PLP2 GSTO2 LGALS9 SLC35F6 BTBD19 INS-IGF2 DOCK9 BLCAP CATSPERE CDK6 P3H1 TMC4 ITFG1 SLC46A3 TNK1 ELMO3 CPNE1 TRIM16 PLD1 CDKN1C WASHC3 CLEC7A TTLL2 CDON C5orf46 ELF1 CCDC92 HSPB8 ANKRD35 SLC39A7 ACOX2 PKP1 S100A10 LRPAP1 LDLRAD2 MAP3K7CL LGR6 TSPO HOPX HOXB4 RDH10 SUSD1 KANK2 PEG3 MINDY2 PIGS ODAM PCDHGA7 TLR1 CAV1 XPNPEP2 VILL NBL1 GNA15 CTHRC1 PLEKHA2 FXYD5 NKAPL RNF170 KIAA0513 ZHX3 CALML6 COL17A1 KCNMA1 PLXNA3 ABCA5 ETHE1 EFNB1 HOGA1 MT1F VSIR PIK3C2G CAPN2 CISD3 CD248 MFSD1 KIAA1549 SFXN3 PPIC SPINT2 ZNF324B MACROH2A1 TENM3 SLCO2A1 CISH CFAP410 CYP3A5 CREB3L2 ARID3A MARVELD1 APOL6 GSTK1 MBNL2 APBA1 RETSAT PLGLB1 KAT2B CFB UPK1B RGCC STARD13 IER3 BCL3 SERPINB7 PTPN21 TBC1D9 LRRC17 TENT5A CATSPERH PON2 BMI1 EHHADH TGFBR2 PDIK1L RPS6KA4 CFAP45 MOB3C CCDC80 FCGRT MXRA5 PRSS22 ZNF440 KIF13A PCDHGA12 LRRC8E SLC18A3 ABTB1 CREB3L1 ADCK5 DRAM1 TRAM2 F12 SQOR ZNF585B PIP4K2C IGFBP7 LYPD6B GALC CASQ1 MSX2 SYNC LIMS4 ZNF446 ELMOD3 SLC16A13 LRP1 COL3A1 ZNF688 CHI3L2 MATN2 SH3TC1 MMP2 MAP3K1 MVP PIGX EMP2 TANGO2 PXDN CEMIP2 JUN EVA1B SMPD1 GPX8 C1QTNF1 GPC1 NBPF8 PPP1R13B TAPBPL PSORS1C1 PLXNB2 SGSH EMILIN2 NDST1 NUDT19 PSG5 TP53I3 TMEM234 CD274 SPR ATP12A RNASEL ARL14 KCNE5 TMEM132A SNAI2 SMAD7 RFLNA GBGT1 AMPD3 SERINC2 CEMIP CTSZ CEP126 NOX5 PDK2 ABLIM3 SVIL IRF9 OSCP1 SLC9D1 LENG9 KCNIP4 KANK1 MAGEH1 C1QTNF6 ASB9 SPTLC3 S100A3 GRHL2 ZNF257 TAP2 HSPB7 HLA-E SLC35E1 FAT2 AGAP9 UGT1A6 GPR155 HDHD3 ELF4 PLB1 BANK1 ARSJ SLIT2 PTGFRN RALGDS BMAL1 ZNF467 HLA-DOB GPR39 SYNE3 CD36 P4HB RABEP2 ATF6B SCYL3 INPP5D ULBP2 ATL3 CADM1 MANSC1 MSLN RND3 STYK1 ZBTB4 SLC67A1 CLK1 YPEL3 EPS8L2 LPCAT2 GNS NEK7 ZNF433 KIFC3 MDM2 LRP10 QPCT PLPPR2 TCIM OXSM MGST2 FBN2 SRGAP2B MATN1 SEMA3C DOCK5 CDKN2A STAT6 RAB27A TICAM1 GATA3 MST1 C4BPB ASAP3 IL1RN PSCA ZNF583 C5 FAM47E TIMP3 ARPC4-TTLL3 SPATA9 PHEX ARHGDIB FES FBXO32 TAPBP APBB1IP DEF6 ALDH3B1 IDUA SPRR3 PPP1R13L DNAI4 GOLGA8R QSOX1 PRRT4 C16orf86 C12orf75 SLC1A6 OAF DGKA ZFHX3 MBNL1 ABHD14B IL13RA1 NEDD9 MAOA ERAP1 FGF14 MR1 MSRB3 HOXA3 SPATA18 SLC2A1 LRRFIP1 MPPE1 NDFIP2 GUCY1B1 LARP6 KLK7 ZNF540 DAB2 NEK11 HERPUD1 SPTBN5 CRACDL MISP ADCK2 SEC16B VTCN1 TMEM14A RIOX2 BHLHE40 MUC15 IL1R2 H4C9 CTAGE4 VDR LOXL4 GPR78 PLAC8 ALOXE3 BAHCC1 PLSCR4 ACSF2 TEAD3 KAZALD1 FOLR1 GOLGA8N MAP3K6 SHOX DIO3 MT1E RECK CYBRD1 ZNF665 DHX58 NMNAT1 IL15 FKBP7 LAMA3 SLAMF9 NR3C1 GOLGA6L4 AMY2B SPATA20 SERTAD1 GOLGA8B TM4SF1 FPGT ZNF112 ANKRD36B CDC50B TMEM107 MFAP2 GJB4 UBL3 NFATC2 SLC25A45 PEAR1 PPP2R3A KCNK6 SECISBP2L LMF1 CYP2C18 BORCS6 TMED10 RAB27B TMEM106A GPR132 RNASE4 KCNE4 PNMT GSN RSRP1 CYB561 INPP1 LCAT TRIM56 ERMARD ARHGEF33 ACE2 RAMP1 PLEKHA6 RUNX1 CAMK2D SAMTOR ZNF780A LAPTM4A GMPPA ADTRP THNSL2 LGALS3 TRIP11 GALNT5 CXCR5 NDST3 PPP1R9B ATP8B1 OAS2 H2BC12L C5orf24 TBC1D3K ZNFX1 DACT1 SPOPL ARFGAP3 SMIM5 DPYD TBC1D2 IL6ST ATRN IGFBP3 COG6 GLTPD2 CNTN3 PCSK1N PARP10 ZC3H12C GUCY1A1 TANC2 LAMB2 VGLL3 KCNH5 TXNDC15 PIGZ ADGRG6 CXorf49 GRAMD2A COPZ2 ZNF524 ATP1B1 MERTK C19orf33 MBP RTL8C RAB31 ZNF229 SUSD6 MAST4 GBA1 RRAD TMED3 PRRG4 H2BC5 COMT MUC20 CLCA2 EHBP1L1 GALNS TMEM175 TTC12 GLT8D1 SPAG17 NFIX JUP OAZ3 TCP11L1 UBE2J1 GARNL3 RASGRF1 LSP1 LACC1 ST6GALNAC1 CD22 TNXB RAPGEF3 MYLK APOL1 MPC1 MSRA NRXN3 DNAJA4 CAPN6 LYPD3 DNAJC3 AHDC1 P2RY6 KCTD18 H4C8 GALNT6 SH3PXD2A ACOT2 FBXL17 SYTL1 MAGED1 MGAT1 TDRD9 SLC9A1 VGLL1 POF1B SPACA6 ADAMTS9 ADAMTSL5 LPGAT1 GOLGA1 ATP10D PEX11G NAGLU PPP1R3E ACTR3C WDR31 CARD14 EBF4 SDSL PNPLA7 CAMTA2 CYP8B1 PARP6 ABI3BP WNT10A S100A4 SLC39A4 SACK1B HNMT RNF149 SLC30A2 FAM187A ST6GALNAC2 OSMR ADGRG1 H4C15 THEM4 TSPAN13 GALNT4 TRPV3 BMP2K NIPAL2 TXNIP PURA BCHE ATP6AP2 AMOTL1 TTLL3 RPS6KA2 CAPN12 GBP1 P3H4 ADCY7 GSDME LUM OSTF1 ZNF547 PDLIM2 TRIM7 CDKN2B SLC5A2 HERC1 ANO1 IQCE UPK2 PAM SUCO IKZF2 IL2RB RASSF10 OVGP1 ATP7A RAB32 PDLIM4 GADD45B ARHGAP21 LYNX1 LAMA5 TECPR2 ADRA1B CBX4 SLC12A4 NAALADL2 MORN3 ANKLE2 CTF1 PLEKHG1 MAN1B1 MAGIX DNAJC22 CFAP300 H3C6 MROH1 KIAA1755 TDRD7 LCA5L PPARG ARHGAP24 SYTL4 DDX60L RNFT1 NT5E SPINK1 MEGF9 CRIM1 EXPH5 WNT6 INHA STARD5 OPTN PLBD1 RWDD2B DENND3 VWA7 ZNF83 PPP1R1C ODAPH LRRC37A BIVM-ERCC5 PID1 ZDHHC1 ACOT1 STOML1 CKAP4 CCDC186 CYB5D2 CCDC89 ROM1 ERCC6 NCOA7 LYPD5 ZNF224 DBNL ANXA4 SCD5 SERPINB2 PIK3IP1 ELK3 DDIT3 HGSNAT FSTL1 HPX TBXA2R CERCAM THRB KLHDC1 LY6E UBASH3B A2ML1 NTF4 BAG3 ALAD PPP3CC FRK AP1G2 AP5S1 PTK2B IFI27 KLC3 WDR5B S100A2 CD163L1 EXT2 CYB561A3 SPTBN1 CBLN3 CDHR4 MGLL PDCD4 LTBP3 SHROOM4 UAP1L1 TMTC2 UCN2 NABP1 BST1 COLQ SH3RF2 TRIM47 ACP2 EXTL1 ALS2CL CLEC16A KIFAP3 TICAM2 ITPRIPL2 NR2F2 POLD4 BEGAIN ACKR3 PRSS50 SGCA SLC2A5 PFN4 CDK3 PRNP MC1R FAM110B CASTOR1 H2AC6 GALNT15 PIK3R1 TMED9 CES4A PIWIL4 BTN3A3 ITGBL1 IL17RC SERPINE2 TUT7 LRRC32 SLC2A4RG CCNG2 DCST2 ACKR2 FBXO8 AGR2 CHD3 DAW1 CTSL GOLGA8A HIF1A ADAM9 IRAK2 TINAGL1 CPM FOXP1 ZNF436 FOSL2 ACSL3 LYSMD4 ECE1 EFNB2 NCF2 CDC42BPG SLC22A4 PLLP NYNRIN GCNA TLCD2 FBN1 FAP TMEM154 L3MBTL4 FAS DSC2 ZNF667 ABAT BAMBI CFAP70 MATCAP2 WNT5A TSPAN3 GPR157 DNASE1 DAPK1 FMO5 MXRA8 ARHGAP18 SLC16A7 MYOM2 PRRG2 SECTM1 CLIC2 VAV2 TET2 SCEL TNFRSF14 PRSS23 GLIPR2 GOLGA2 GHR PINK1 NIBAN2 TCIRG1 F8A3 AKR1C2 PSTPIP2 IFI6 CLCF1 CSPG4 LRRC37A3 MYLK4 FBXL8 GTF2IRD2B CSF2RB AOPEP IL36R SP100 GP6 MNMIP1 NKX3-1 ELAC1 USP47 ZMAT3 DCAF6 AADAT DNAJB2 RIPOR1 SMIM1 CYP26B1 PIEZO1 PHETA2 CHSY3 SMARCA2 GLIS1 PTK7 ZNF404 LMLN LGALS9B TGOLN2 TH SNX14 KCTD21 TCHH ZNF441 NALCN MINAR1 TMEM179B ARAP2 ME3 GNG13 LIPA MAMSTR ANKRD2 ARRDC3 PCDH9 KIF26B MMP14 KLK5 P4HA2 PIGG CD4 H2BC18 LRRC27 SLC39A2 DMRTC1B KRT7 ETFBKMT BORCS7 SLK AMOT IGFBP5 TEX264 AKAP6 ANO9 PRAF2 SPACA9 BOK SLC9A3 PROM2 FHIP2B LAPTM5 LETM2 ANKRD52 CAV2 DST KLHDC8B C1QTNF3 S100A14 SPNS2 AHNAK2 SLC22A5 KLB PSG9 MMP19 NUTM2A NBPF12 TEX261 MIA TTC7A PYGL POLR2J3 FBXL3 ESPNL LIPH CLEC3B RASSF6 CHIC2 LYRM9 ARID5B ZNF572 KRT19 BBS12 SFN FSTL3 LPIN3 RALB TMEM54 CCL28 PPM1M TTC22 ZNF69 EFCAB6 RIMBP3C TMCO4 GJB5 HOXB2 PBXIP1 STAT4 IAH1 COX7A1 RRAGB OPRD1 PPP1R3G LHFPL6 BOLA1 ZDHHC24 TGM2 MPZL3 DYNLT3 TMEM168 EGFL8 CTBS ZNF503 SSPN DNASE1L1 CPZ IL36RN GJC2 RAB22A ATG9B LNPK PSD4 ALPK1 ORAI3 NPFFR2 PGCKA1 APOBEC3G CTSO PLEKHM1 MELTF TMEM184A CTSA CRISPLD2 CYP4V2 ZFYVE28 FAM180A GOLGA8J PTGFR GGT5 CAST RBL2 TMEM187 DEPDC7 S100A6 ZNF347 ITGB1BP1 PXDC1 SHROOM1 NUTM2D TBX18 NGEF LMO7 PRR15 HIC1 BEAN1 TP53INP1 NPY4R2 ITGB1 AMZ1 MOB3A SLC44A3 PHLDB2 ZBED2 ATOSA HCAR2 XG PSG4 SSC5D B4GALT7 ANKRD36C NEDD4 NFIB AZIN2 STIM1 CAPS SLC38A1 CDK19 CFAP43 TMEM9B UPK3BL1 CLIP1 ZNF596 DSG3 NAALADL1 GAA KIAA1217 SLC1A4 OLFML2A CBR3 CCNL2 C5orf63 WNT2 SEL1L TSHZ1 CCDC146 STARD10 DUOXA1 JHY PJVK EPGN RNASE1 GGACT PLEK2 ZNF726 IFNAR1 SLC22A1 ANXA8L1 HSPB1 LAMB1 FRMD8 THEM6 SP110 FILIP1L MAN1A2 LAMC1 SACK1A DYRK4 AGBL2 TNNT3 ARHGEF37 SERTAD4 PLEC PLCD3 COL5A1 GRHL1 CGB7 FBXO6 EPHB6 POGLUT3 CFAP184 H2AC19 AQP3 GJB3 STN1 CAPN3 PKP3 ACSL1 LYL1 ZNF823 IFI35 PTPN3 TNFSF15 ADIRF PLCH2 TRIM29 TEKTIP1 NECTIN4 PERP ZBTB47 THBS3 PSAP CHRNE RNF207 ACP7 GOLM2 CXorf49B ADGRF5 PLOD1 ZNF703 ANKH STAP2 KIFC2 HAAO LNPEP KRT8 ASAH1 MAFB FAM114A1 PARP9 CSAD SRPX2 BBS5 ZNF439 MICALL1 WNT9A ATP6AP1 NTM LTBP2 ANXA3 PTPRM IFIT3 HOXB3 WHR1 CLN5 HOXA1 ZNF354C TAOK3 SLC10A3 GLB1L TFAP2E FNDC3B PIGH OLFML3 TGFB1I1 PGRMC2 GPT CDADC1 FMN1 PROC CYB561D1 ZBTB20 KLF5 TMX4 ST8SIA4 SYT17 MICOS13 NOG ANK3 RAB40B HHAT HPSE ITPKB HYDIN SRC MYH15 GYPC MYO1D MUC4 L3HYPDH PARP4 CCND3 PYROXD2 BDKRB2 PIH1D2 GLS MAP3K5 FNDC1 HACD2 BNIPL NAGK HSPB6 GYG1 ADPRH KRT23 IFIT1 CELSR1 RIN1 DENND2B MAN2A2 CHPF2 S100A13 GPX7 ZNF365 RRAS IL17RE CD151 DKK3 ZNF563 MYORG ANKFN1 ZNF799 SERINC1 AGR3 DCHS2 ARHGAP30 SLC2A10 TMEM40 IL18R1 MIDEAS DHRS1 ATP2B4 TLR6 ANKRD53 THBS1 HOXA2 EML3 CA5B DENND2D NUCB2 SYT8 KLF6 H6PD ALPP PRR16 S100A11 MAN1A1 FBXO3 PRKCH H2BC21 PXMP4 WHAMM SERPINB8 TCTN2 INPPL1 MANBA ACOX1 CARF SETD7 LGR5 IGSF22 CARD9 DAZAP2 MMAA CPLANE1 CYP7B1 PEX11A RTL8B SLC27A6 STS CLBA1 ECM1 DUSP18 SIAE MAP1LC3A AGAP2 DCTN3 H2BC12 NINJ2 OSBPL7 DTX3L LMF2 DUOX1 LPXN TRIM68 SMTNL2 ADAMTS2 NKPD1 PLA2G4A RBBP8NL HLA-B STK10 ASB8 RAI1 EPB41L3 NHLRC1 GASK1B DPP4 FBLN7 LAYN ZNF528 ZNF843 CLDN4 KIAA1614 SYCP2 ENDOU FOXP2 PERM1 GBP2 SOS2 LPAR5 ZNF343 TRPM4 CTIF CAMK2N1 AFAP1L2 SELPLG KREMEN1 ABCA12 VSIG8 GGTLC2 NAAA CAPG LBHD1 MTMR11 TRADD ANTXR2 NRSN1 APPBP2 RTL5 SLC26A1 YY2 NBPF9 LRRC23 MIMS2 MROH6 NFKB1 CDSN PDE4D NOSTRIN CRYBG3 IDNK SH3D19 ACAP3 BBOF1 GALNT2 FLRT2 ZHX1 CRIP2 PBLD FKBP14 EXOC3L1 HEXA SDC3 SZT2 PLCD1 RNF14 HIPK3 FAT4 SMIM29 EFEMP1 CES2 S100A16 XPA MIGA1 KLHDC7B PCSK6 CDKN2C KCNJ13 THSD4 OSBPL3 ADAMTSL4 ZNF774 KCNMB3 GBP3 CAVIN2 RIN2 CCPG1 FRYL RBM43 EMP1 TRPV6 EFEMP2 KRT5 FBXO4 IL11RA COLGALT1 MEIS1 MDFIC C2orf81 VMAC ZNF624 CLTB ENOX1 PLA2G4F SAP30L TMEM263 PTPN20 SAMD9L OTULINL RIPK3 ADPRHL1 WNT7A SLIT3 ASIC3 HOXC6 CPQ FURIN CCDC159 FYTTD1 SEMA5A SPEF2 JAK1 SPEG MAP1A WNT11 SLC39A11 SULT1A3 UNC93A LRRN4 FAM50B ZNF575 RASSF5 OAS1 YPEL5 PLPP3 KHNYN FBLN2 LIMK2 MTUS2 STRA6 SCARB2 SERPINE1 MFAP4 PPT2 KCNJ15 LYRM2 OS9 LAMP2 ZNF599 ARHGEF17 SLC16A4 SLC25A20 ATP1A4 SYBU EGFR ZNF284 CTSF NOD2 AKTIP SLC35B3 SDF4 RNASET2 DYSF SPMIP4 GOLGA3 CFAP44 ARHGAP40 HAND1 PARP3 ARHGEF3 ARL6IP5 PER3 TMEM200B PHLDB3 QRICH2 KCNJ2 CLXN PTGES LRRC73 ZNF664 RBMS3 HTRA3 EHD2 MEOX1 SEC22B KRT14 SLC30A4 PCMTD1 ZKSCAN1 POLN ZBTB38 ADGRF4 DHRS7 TREX1 ABHD15 C22orf23 H1-2 NBPF14 BIRC7 FAABTP DSG2 BLNK COL12A1 CIMAP1B CDH10 SRSF8 ADGRF1 PMM1 IGF2 B3GNT9 UBA7 AGPAT2 ADAM15 TACSTD2 TACC1 TMPRSS13 ZFP3 MYO15B EVI5 LTBR PPP3CA RNF223 ERVV-1 ERLEC1 RYR3 KIRREL3 PRICKLE2 SLC39A13 CST6 LIMA1 ROBO3 PWWP2B S1PR3 RNF217 HAND2 COMMD3 SESN3 TLN2 SEMA3B IGIP CD40 CFAP206 ABHD16B PGAP3 FAM151B PIGV IFIH1 ADGRE5 ENDOV MAML2 TRIM63 CD68 FKBP11 PCYOX1 MBTPS2 MFSD6 DSG1 PEX11B MYH14 FOXC1 RHOBTB2 CPTP TEX2 C4A ATAD3C NIPAL3 GIPR CLDN11 ANXA8 SPHK1 CHN2 PLEKHG4 MYO5B PRSS36 SH3TC2 SGMS2 EXO5 RNH1 ARHGEF10L EEF1AKMT3 B2M LGALS1 GPR85 MLPH C1orf53 B3GALT4 MPZL2 TMEM117 ECHDC2 RGS10 MET NUTM2B ITIH5 CNKSR1 MBOAT2 HSBP1L1 ADHFE1 TSC22D3 TTC21A PCDHGA6 TMT1A HIPK2 GATA2 EREG BTBD6 MAVS FAM53B FXYD3 MYO15A RHOBTB3 SUMF1 DNAJC15 SOAT1 NPAS2 ARSA GJD3 ITGAV SH2D4A TIMP2 SDC4 SERINC3 NNT TBC1D3B FAM111A THEM5 NPAS3 FAM156B CCDC183 MROH7 MLLT6 KIDINS220 FKBP9 NID2 JUNB ACADVL IER5 HCLS1 FBXW10B PPARA EMP3 TNS2 SKAP2 EDA2R TNRC18 ALG14 LTBP1 GNPTG C1orf116 VASN BEST1 GRK4 TNFRSF10C NTN4 ARHGAP29 DAPP1 FCHSD1 NRK ARHGAP27 SIL1 CORO6 LRRC46 STING1 HEPHL1 TIGD6 SLC38A10 INPP4B LAMC2 SLC40A1 TRAM1L1 DRC3 ATG4A TMEM25 MYO3B ATXN1 CALHM2 KRT16 TP53I13 PIGP MYOM3 AMFR CANT1 ADAMTS13 LANCL3 SIRT2 SPARC ENPP1 CLIC3 CYP2W1 NPY4R RAG1 SDR42E1 HIP1R DDR2 LRRC56 SPSB1 KISS1 D2HGDH PALLD FGD3 RBMS2 PORCN TIFA TSPAN10 ENG MID2 LAMP1 CNPY4 CSGALNACT1 CLEC2D FAM110A FBRS ZSWIM8 DLK2 UPK3B PDGFD ZNF208 NOXA1 CST3 GPAT2 SHISA4 VWA1 RAB11FIP5 CROT CHMP4C OSGIN1 ITGA2 ZNF704 STXBP6 LIN37 ULK1 FAM3C RNF103 DYNC1I1 PDE8A ZNF311 SERHL2 CCDC191 VPS13C ZNF862 ERCC5 ZMYND12 CREBRF NAPEPLD CDC42EP5 HSPG2 EPN3 EOLA1 TULP4 SH3GLB2 PLAGL1 PLOD2 IL10RB ZNF846 IL1R1 WDR45 EVC LY6D TMEM121 CTSB LEPROT CBX6 EVPL RXYLT1 TCTN1 SMARCD3 ANXA1 ITGA3 TPPP3 DNASE2 KRABD1 STAT2 B4GALT1 ACAA1 TUSC1 KRT15 TOB1 CRIP1 ELOVL1 COL1A2 CDK20 PCLO TNS3 CTDSP1 ITPRID2 TAS1R3 LMNA TNFSF13 KLHL35 SPSB3 HLA-G BEND6 CEACAM19 RSPH3 ZDHHC7 AQP9 DOK4 MMP9 KCTD1 JAK2 TPD52L1 TBC1D2B FAM174A FIBCD1 TSGA10 FER IQCN SPON2 CD109 KCNN4 AHNAK ZACN CLU COL7A1 KLHL31 GLT8D2 INAFM1 MB TMEM139 CYP2E1 NFIA C11orf52 ZNF454 TOR1AIP1 TMEM45A CCDC69 IFI30 ARSI ATOSB COL5A2 FOXO3 GOPC ZNF541 BHLHE41 CASP8 CD99 TGFBI NDRG1 SGPP1 REV3L YAF2 CSF1R IGFBP6 CAT MFAP5 TXNDC11 BTBD7 FAM228B TCEAL1 PTGR3 SGCG KCTD12 CRTC3 CLK4 NFIC LOXL1 SP140L TYK2 DGKB KRT17 MORC4 LAMB3 FZD1 MCTP2 YIPF2 RHOD SLFN5 NCF4 PLCXD2 ACSS1 OXER1 LY6G6C ALDH1A3 COL4A6 DUSP28 PAPPA DENND1B MYL5 MAP3K2 MXRA7 LURAP1L CYSRT1 ME1 ZFP42 RRBP1 ANO6 DCBLD1 TK2 MPZL1 PEX6 CCSER1 ASCL2 KANK4 ABCC2 MAN2B2 PITPNM2 NBPF15 TGM1 SLC35D1 CYRIA CEMP1 TSPAN1 MOK BACE2 ZNF736 FRMD6 HOXC4 NRG4 COL4A5 NBPF20 SMCO3 P3H3 LIN7B TSLIG3C ZNF469 CALCOCO2 CTTN ZNF879 EDEM1 ZNF185 GPRC5A DPP7 TOM1L2 SH3YL1 MIA2 RNF225 RANBP17 ERMAP SLAMF8 HLA-F ADAM10 TCTA DENND2C IZUMO4 MYOF LRRC57 ABHD14A ZNF491 KRT13 ZDHHC14 VAMP5 CAMK2A ZNF487 TRIM66 CD55 ADAMTS6 DNAH1 RIMBP3B PHKA1 SULF2 FN1 SLC22A2 XRN1 AGER NDRG2 ITGB4 RASSF9 CASP7 CATSPER1 PTPRE PARP12 CYB5R1 SAMD9 CD47 FAM89B IRAK4 F3 B3GNT3 TM9SF1 DECR1 SOWAHA CHAD SLC23A2 CALCOCO1 SLC35F5 PYGO1 ITGB5 FAM161B BCAR3 CLDN9 ACTL10 CCDC57 C17orf107 CYLD C1RL HDAC11 SYT16 ZNF763 FKBP10 CHPF EPB41L4A TBX19 CRABP2 PCDHGB3 RHOC FNDC3A CHD9 SGSM2 TGFB1 DAP STXBP5 MICA CMKLR2 POPDC2 ADGRE2 SERPINB5 JRKL GFOD1 BAIAP2 RAC2 MGAM SPESP1 NUDT18 ABCA1 PRKCE CUX1 ZNF79 TRIM55 NBPF10 PMEPA1 TAB3 CDNF DSC3 TRAK2 PCDHGB5 MOXD1 ANKRD13A TMEM86A JCAD CHMP3 HEMK1 SARAF PGBD3 SSH3 TMEM265 SLC28A1 ESYT2 SRGAP2C CPNE8 CUEDC1 ANKMY2 TBC1D10C KLF12 APPL2 ST3GAL1 CDKN1A ENPEP C8orf48 XAGE2 DHRS2 REPS2 SDC1 WWTR1 BACE1 MICALL2 SYNE1 GRN MAPK11 CCDC9B TMBIM1 H2AC11 SLC31A2 TMEM144 GAS6 KDELR2 UNC13D TMEM59 COMMD8 CD59 PDZD7 PAX8 TCAF2 RIBC1 TES TTC3 RAB7B TINCR PMP22 UEVLD ZNF800 CSRP1 RCN3 ASAP2 KLHL22 VAMP8 KRT24 TMOD3 TRIM34 WIPI1 SH3BP5 SUN2 GM2A NPHP3 KYNU RIN3 TTLL11 HSF2BP TUFT1 ZNF676 BIVM FBXL2 PLSCR5 KLK6 H2BC15 MFAP3L BMPR2 ACCS BTG2 OSBPL5 LYST ARSD SLC24A1 COL4A4 LMBRD1 TBC1D10A SH3RF1 ITGB6 CNOT6L GOLGB1 CLMN VWA5A RHBDF1 ALDH3B2 CIDEB ANXA2 CEBPA MYZAP DUOX2 SELENOM KCNIP3 APBB3 NGF CXCL16 ERP27 EFNA1 SLC22A3 SLC2A8 GDPD3 CA13 ZNF641 FUT8

Column: elife-68035-supp1.xlsx-vs_H9_hESC-iMEF-gene_symbol
Genes (1713): NGF ALOXE3 S100A4 DPEP3 CBLC LGALS9B ELMO3 ZFP36 UPK3B TOR4A TCIM TUBAL3 CYP2S1 GAB3 CEBPD FBN1 TUBA4A ACP5 GAS6 DLGAP3 C1orf210 PIK3R6 LYZ KRT7 MGP SERPINB8 SYT11 C22orf31 CYP2C18 MAP3K7CL TSPY2 GOLT1A ATOH1 SLITRK6 GRIP2 CST11 PPRC1 SEMG1 KRTAP2-3 TBX5 ZNF682 MSMP TACSTD2 NR1I2 ZNF559 GGTLC1 PTH2R TDRD9 GIMAP6 JPH2 CAV2 HGD MAGEB2 CALCA ART4 ERG TMEM125 CNOT12 GJC3 TMEM151B RLBP1 CLDN8 ZAR1 CERCAM SPATA31C1 NECTIN4 APOA5 CSF2 LRRN4 KLC3 SERPINB3 KRT13 TMEM151A USHBP1 SERPINB2 ARRB1 GDF1 C1QB TNFSF11 MEOX1 HPDL IER3 KRT80 CD177 OR2AG1 ZMYND15 RBPJL INKA2 FN1 NFE2L3 SSTR5 NALF2 GNG13 GALNT3 EPHX1 KRT33B NEU2 PERM1 PFN3 KCNC3 HLA-DRB3 PRSS8 TNNC2 COL8A1 ACSM6 TINAG PTTG2 PIWIL3 MEP1A LGALS1 CHST8 RAMP1 HSD11B1 ECM1 CLEC6A DAPP1 GRIN1 GDF3 NFE2 FUT3 SECTM1 LGALS12 ABCG2 SPHK1 RASGRP4 LGALS2 KRT8 CST5 PIK3C2G RAB7B VGF CRYGA USP43 APBB1IP ANXA8L1 SPMIP10 STAT5A LMO7 TMEM217 PLAAT3 LGALS3 CACNG8 KRTAP5-2 RIPOR2 NOD2 GZMA HSPB6 HOXA4 BLNK GJB6 XG IL36RN GSC2 HNRNPCL4 CTRB2 OR2I1 CGB8 PLIN4 CORO7-PAM16 TAF7L TYW1B DUSP29 ACTRT3 MROH1 TYMP LAPTM5 IGLL5 SUCNR1 GJE1 ERBB3 WNT6 PLA2G10 ESAM SLAMF8 INSM1 IL24 CYP24A1 CDC42BPG MYBPC2 SERPINA3 SPDYE4 ZNF534 ZNF829 FOXN1 MUC20 TUBB4A BEST2 FXYD1 IL1R1 EPAS1 NOTUM SOX30 SFRP5 TMEM54 ACOT7 CRISPLD2 FGF19 NDRG2 ZYX ENTREP1 MUC1 FBXO2 AHSG BCL9L VWF SRGN TMEM278 FOXC2 KLHL40 RIIAD1 SIT1 HSFX2 CHGA NOXO1 VIP LRCOL1 ENDOU LCN2 CALCB ADAMTSL4 DUSP23 MAGEA6 CST6 MAG VEPH1 PKD2L1 CRB3 FAM177B EDN2 SVOPL BICDL2 RAMACL KISS1 INPP5D BNIPL PCDHB7 TNNT3 TIE1 LIAT1 EEF1A2 RPS4Y2 HAND2 ADCY5 KCNK7 FXYD3 GBP1 HSPG2 LMTK3 SIX2 CRYGB FCRLA IL32 UAP1L1 AMZ1 BST1 RIPK3 CASQ1 YIPF7 ATP6V0A4 ADAMTSL5 CCK CFD CLCF1 KCNU1 CDH15 ZNF107 BAMBI LTB LUM BTNL2 OR10G2 EPS8L2 KCNH4 ADTRP EIF1AY OVOL2 CD8B SMIM21 SOX13 TCN1 LYVE1 ZG16B NIBAN1 DCLK1 C1orf116 TNFRSF12A PWP2 AZGP1 PGLYRP4 TGM6 PSMB8 LY6G6C PLEC EVPL EPHX3 CD3E HTR1A HSPA6 ID1 CYP4Z1 ODAM NMRK1 FOXC1 CD44 DEPP1 F2RL2 SPATC1 AGR2 IL6 SAMD9 ARHGEF5 SYNE4 CRIPTO GAB4 ZNF750 KRABD1 GSTT2B TSPAN1 EPCAM PDLIM1 SCNN1B RAB25 COL3A1 EPGN SEC14L4 PPBP AHNAK HMX2 SPTSSB CLEC4G DNMT3B PID1 EMX1 TAGLN2 A2ML1 NT5E TINAGL1 CCR5 CD248 PCDHGB5 CAPNS2 GPR176 FAM20A HSPB8 SLC6A17 KLK8 PRR35 NMI C8orf44-SGK3 ZXDA HMOX1 ETV5 KLHL34 SLAMF9 SLC22A3 DLX2 ADAMTS14 SLC17A3 TPPP2 TPSG1 TRIML1 ENG MPZ OAS1 LY6L IFIH1 CSF2RB ZNF486 TRIM4 KRT34 DYSF HEY2 SPNS3 IFITM10 PRSS22 MRGPRF TRIM15 DPPA2 EMP1 S100A14 UROC1 RNASE7 CTHRC1 NKAPL TSPYL5 PENK HK3 LIF ARHGEF16 TNFAIP3 SPRR3 PCDHB8 JSRP1 OSR1 NKX2-5 GREP1 ENTPD2 KRT6C CLDN4 PTH2 PRNP POU2F3 SACK1G MXRA5 PLK2 PLEKHF1 H2AB1 CAPS SLC6A18 PRKCH AP1M2 DCSTAMP C1orf87 WNT10A ZBED2 SPX CIMAP1D GNA15 ID4 ZNF385B PNPLA5 MMP24 PAH ADGRF4 ZNF582 JUP SPRY4 VCY1B DRAM1 MYOT ACAP3 CD74 PADI1 CPNE7 ACOT12 TPRG1L RBBP8NL GLP2R MUC4 PDCD1LG2 RBP7 SLC30A2 TGM2 GBP2 SLFN12 HDC TPRX1 CGB7 MFGE8 KLK7 OTOR SERPINE1 ALPP CSH2 HAPLN3 SPNS2 JADE2 HSPA2 NKX2-6 TLR4 ANKRD1 MLPH LAMC2 TMEM265 CDKN1A CRYGD COXFA4L3 IGFBP6 GASK1B KDM5D BATF PIWIL2 COL14A1 FBXO32 P2RX2 VWA1 COLEC11 NPHS2 SPARC NOX3 ZNF469 PRR12 GREM2 CCDC70 C1QC MYO7B ANXA10 UGT1A6 TGFBI ARHGEF19 C2orf78 OR5T2 ATAD3B ZNF85 SKI PEG3 BMP8A PLK5 WNK4 CDC50B GRB7 KRT18 PCDH1 FBXL16 MAFB KLF16 GFY SPIB XCL2 SHD CACNA1H RAB19 EDARADD LHX3 FOXF1 PMM2 PADI6 PCDHGA7 TJP3 NRN1L SH3TC1 IRF2BPL MX1 SPON2 LCK CRISP2 TMEM26 CSF1 HCN1 ZNF559-ZNF177 CXCL9 CGNL1 PPIAL4D ZNF595 PYDC1 CIMIP2C TMEM40 GDNF VAV1 TM4SF4 TCEAL5 AVP LTF ZNF732 MYC SLC51A NBL1 PLEK2 PARP12 MYL2 SERTAD1 SKAP1 IGFBP3 PLPPR4 FOXD3 GALNTL5 TRIM55 SPRR2F ZC3HAV1L PCDHGA12 RIMS4 TRIM10 KRT6B SNAI2 CDKN2B FOXI1 TNXB SACK1A SOWAHA FAM180A DCDC2 EPHA1 ACE IFIT3 ZNF229 TIPE2 BHMT2 CCL11 FOXI2 ALOX5 OR3A2 RNF144B OSM IL36R ALDH3B2 SRY GRHL2 CIB4 DUOXA1 TPSD1 KLF5 PCDHB15 RHBDL2 ADGRE1 PAX8 TMEM198 MXRA8 SEBOX ACTR3C HIGD1B NODAL GATD3 ITGAM CDSN NPNT KLK6 ART3 ANK1 CCN1 ACTG2 SOCS3 CCN2 ZNF135 SH3RF2 BBC3 EID3 RNASE9 CXCL8 SPSB1 GJB2 TPO PKD2L2 IL20RA VSX2 HRH3 CABLES1 RERE MUC5AC FTL UMODL1 NLRC5 PDCD1 S100P RAB17 DENND2D PHETA2 AGR3 BIK KRT40 NPFFR2 TNFRSF8 MYOZ1 IHH ZYG11A TMEM71 LRRC3B ROBO4 CCL2 POU3F4 TRIM63 KRT23 TBX15 TGM7 ETV3L CAPN6 SIX3 TSSK2 GPRC5D FNDC10 OR2F1 GPR39 COX7A1 ZSCAN10 CSAG1 ALPG SSC5D TGM4 PTHLH KCNS1 ABTB2 NTNG1 C1QTNF8 AFP HRK TBC1D3D SEZ6 OSR2 KCNJ1 PIK3CD ALKAL2 MPZL2 OLFM2 HTR6 GRM4 AQP10 LY6K CFAP95 MAB21L4 SP6 KRT75 TINCR LHX4 AMELY SCG2 FSCN2 LEFTY1 PLPP4 ERICH5 PSG4 S100A6 ANXA1 SYN3 CST9 DMRT2 ZNF93 CPNE6 SOX15 CEBPZOS PCDHA13 BMP7 MRS2 DEFB104B PLA2G2F ITGB6 ERF GRIK3 KRT31 MLKL CDH13 MMP23B NPR3 TFCP2L1 MAGEA3 MFAP5 ZNF737 ATCAY SLA MAGEA2B SLC39A4 PGAP3 AQP1 LHX5 SERPINB7 NTSR2 NLRP10 ASCL4 FNDC1 PDE4B IFI44 HBB SLC16A12 RASGRP2 MMP14 GH2 BMP1 TAP2 ACTC1 CTRL S100A8 TM4SF1 HELT C1GALT1C1L SH2D3A TRPM2 SLC44A3 CPT1A TFEB MYRFL KRTAP5-1 PSMB9 BLVRB SERPIND1 KLK5 DSC3 PRRX2 UCN2 MICAL2 ADAD2 P2RX5 SACK1F PKP3 RP1 MEOX2 AK5 SP140 WNT11 CPTP ADAMTS16 DNAJA4 BNC1 AWAT1 PTGS2 GGTLC2 UTS2 MEIOB LAYN NANOS2 MATN2 OOEP KDF1 TFEC SPATS1 MT-ND3 ADGRF5 IL11 POTEA KRT16 CFTR SELL ZNF860 ARID5A EMP3 DCAF5 ANKRD33B CIDEB ZDHHC19 KRT84 ZNF677 CLEC3B MGLL PIGZ METTL21C HAND1 PIEZO1 GABRD HCK ATAD3A ZFY MS4A3 SMIM10L2A FAP PHOSPHO1 MUC15 TBL1Y RNASE6 UGT1A8 PRX KRTAP9-1 DPEP1 ZNF841 MUC3A CNTN1 MT-ATP6 UPK1B RASA3 BCAM PNPLA4 GJB5 MARVELD3 CTRB1 TEX13D NPHS1 ESR1 GPNMB CHADL GJB3 SMTNL1 TPH2 GJB4 MYOCD GLS2 RAB40AL BATF3 CYP26B1 RUFY4 IRF2BP2 COL5A3 TMPRSS13 PXDC1 DPYS SHANK3 EPS8L1 ENDOD1 IRX4 PRRG2 PPL MT-ND1 NFAM1 TNF RPS4Y1 ENTHD1 ICOSLG SACK1E PUSL1 LOC102723475 HRCT1 TIMP3 LYPD1 MAL2 DOC2B ZNF568 KRT85 BLK HCAR3 LIMS2 B3GNT3 CEACAM1 IL1R2 TRIM29 ITLN2 NPAS4 KLK4 SLC30A8 AHNAK2 ABCA4 S100A2 TYROBP NLGN4Y RHOV TMEM270 TAPBP ERVV-1 SRPX2 KCNMA1 MAFK EBI3 HLA-DQA2 RIPK4 RTN2 MCEMP1 FUT2 MISP BCLAF1P2 MSLN POTEB3 ANXA3 PROCR GBP3 IGFBP7 CYS1 TNNT2 SPP1 SPINK8 PPP1R1B ARHGAP8 GOLGA7B C4orf50 TGM1 UNC13A AMBP SFTPA2 MS4A4A PLP2 LTBP2 P2RY6 SLC10A4 LRP10 APOBEC3H FOXO4 C5orf46 ERP27 SMOC2 IFI6 KRTCAP3 PCOLCE NKX3-1 IL20 CGAS CSF1R VGLL1 CDH3 AHSP ITPKC SKOR1 KCNJ13 PRTN3 SAMD9L ASTL HSD3B7 H2BC18 ANXA8 NKX2-4 CKMT1B MAPK11 PMAIP1 OR1R1 ZNF562 LGALS3BP RAP1GAP2 JUNB RRAD DBNDD1 XAGE2 KCNH7 SERPINA9 LELP1 MUC16 RHOD HS3ST2 HSD3B1 ECRG4 AGBL4 ZNF80 VCX SYK IFITM5 TNFRSF4 NBEAL1 ODAPH LYPD3 SLC32A1 SSTR4 MAGEB1 GPR68 OR13J1 KLK10 FOSL1 SCEL KRT17 PRPH2 SYT2 COL16A1 GRIN2D IRF6 NCF2 GRAMD2B ATP2A3 USP9Y NMRK2 PTGES COL11A2 COL7A1 TMSB4Y MAP7 RAX DEFB103B ADAMTS15 GDF15 ARL14 HR KRTAP10-2 HBA1 OR13G1 CDC42EP1 MAMDC2 PLAC1 ALAS2 ARHGEF35 PLAU VWA7 CCDC152 PSEN2 VWA2 PARP9 SCT LMNA ACTL6B NETO1 FAM110C RETN GPR87 ZNF177 NPIPA2 ZP3 GALNT6 CXorf49B SPRR1B IL18 SOX8 CD1C SPMAP2 CYP26C1 TXK TSHZ3 SMIM1 NUTM1 MOG TENT5D CLC ULBP2 KRT79 ANO9 UCMA KLHDC7A PYGM GPR141 IFITM3 MACC1 SIX1 CR2 CIMAP3 NFIX MMP1 COL9A3 GATA2 CCNP SLC22A2 ACSS1 DRC4 CAPG GPRC5A MYL3 COL17A1 MFAP4 PEBP4 LAMA2 CRYAA CRYL1 SPSB2 COL1A2 KANK4 NAALADL1 RAMP3 NEDD9 C7orf33 COBL IL1RN LUZP2 INSL3 PKP1 KLRC4 TMC4 SLC18A2 RD3L APOE SHFL CA10 C14orf39 SFN ZNF350 MAP1LC3B2 DMP1 SACK1B KLHDC7B GPR75 MEDAG SPACA5B GALNT9 VPS18 FCRL6 FBLN5 RFTN1 GSDMD CARD10 TNNI3K LAMA3 ABLIM3 SPMIP9 HOXB4 LAMB2 IL22RA1 ESX1 H3-7 CDC42EP2 GFRA3 SFXN3 GREM1 DDX3Y HSPB7 OSBPL10 CBLN4 SEC24D KCNK15 CAT UBA7 GJD2 ANKRD24 INHBA SLC15A3 KRTAP4-12 LYPD5 FOXA3 ICAM1 GALNT5 PRR15 EIF5AL1 IL17RE LCN8 KLRC3 NPIPB7 HOXB5 TMBIM1 TIFAB SERPINB9 ZC3H12A SLC45A2 ESRP1 LY6D C19orf33 PROKR2 DPP7 CXCL2 C7orf57 CSH1 PRR9 NFKBIZ UBD NCF4 CDKN2A MYBPHL CD8B2 IDUA SH3GL2 PRR5-ARHGAP8 CTAGE8 XKR3 HES2 AIPL1 MAGEA2 CAPN13 TMEM38A NPBWR2 CA4 SLIT3 PRSS3 KLHL38 SPEM1 FOXH1 FATE1 COL6A3 CADPS2 LNX1 ASPN TBX18 CREB5 LRG1 FPR3 CNN1 STAP2 HMX3 SLCO1B3 EDN1 CPZ FETUB VASP SMYD1 COPZ2 TFAP2A PRKCZ PHGR1 CARD16 CLIC3 AIF1 XIRP1 CCDC80 FLNB CLCN1 CD274 CPLX2 NKX1-2 ANKRD34B RGL3 MT-CO2 MAP3K13 ZNF772 COMP DPPA5 RUNX1 HLA-DOB XKR7 TRIM40 KLK13 CD14 IGSF21 ITGB4 SPRR2A IL17C TPSAB1 FBXO6 SIGLEC5 LUZP4 TICAM1 GIMAP1-GIMAP5 GZMK HNRNPCL1 GYS2 CPXM2 GAPT SLCO1C1 BSPRY KLHL21 TP73 IFI35 SIX6 ITPR3 CASP4 ALOX15 BGN DPEP2NB MAGEA4 MYH2 SLC35G6 NPSR1 RHCG ITGBL1 ECEL1 FAM90A14 TRIM47 TMEM191B TSPAN16 ESRRB S100A9 VSIG8 UTF1 OAS3 TNFRSF6B ZNF541 AREG FBLIM1 AOAH LMCD1 COL5A2 ADAM18 IVL SYNDIG1L IGFL1 PGC COL1A1 ERAP2 CCDC141 IDO1 HCLS1 SYNC C6orf15 PLAAT4 MICOS10-NBL1 ZNF502 TLE2 DLX5 PCDHGB4 EVA1A CHD5 LAMB3 CD69 ALDH1A1 PNOC CSAG3 SCGN ZNF883 GPR6 CIMIP1 WNT2 NANOGP8 ARHGDIB HLA-DRA PSG1 ST14 ISM2 DRD3 ADAP1 S100A11 GAL FCGR3A ALOX5AP CHRNB3 PLAAT2 H2BC12L NIPAL4 GPR152 VTCN1 PROM2 DHRS3 HCN2 SYT8 FOSL2 MYOF THBD CCR1 QPCT GNMT CSGALNACT1 ANO1 CR1L CLDN9 ZNF626 EFNA1 MYF5 BPIFB6 RNF225 TEX11 IQSEC2 TGFB1I1 FBP1 C1QTNF12 LRRTM1 KRT32 ZNF680 CXCL1 MPP1 TMCO4 PTAFR HOXD8 CYP2B6 SLC44A4 ELF3 CBR1 SGK1 SLC22A12 ATP8B1 VDR ZPLD1 CXCL11 CMKLR1 C8A SPINT1 HPGD CCL20 FOXI3 TJP2 ACKR2 THBS1 ESRP2 STX11 LCP1 TMEM150B S100A3 FHDC1 CYP2C8 GIPC3 CLDN7 UTY SETD1B RTL3 CCDC60 DUSP2 SLC6A7 GATA3 ZNF253 SLC6A2 CAV1 ERRFI1 RILP SYT3 CLIP2 NNMT ABCA12 MFRP GC SLC4A11 CXorf49 AWAT2 MLNR ANKRD65 TWIST1 DCN VCY ZNF501 CDH1 CDH16 HID1 NRROS EPYC COL22A1 NRK POU4F3 ALS2CL MMP9 MYO18B GIPC2 CBR3 PSG5 CDCP1 RXFP1 ELF4 PLA2G4C OAS2 PLSCR5 ZNF662 NCBP2L ARHGAP31 GPR17 PTPRCAP FCER2 TRIM49D2 HSD17B3 SMPDL3B EPPK1 ZNF880 KRT6A ISG15 LOC102724197 CHRNA6 BCAN MANEAL ACAP1 CIROZ ETV4 KIF17 CATSPERQ ITGA11 COL8A2 SLC5A7 KRT24 CPNE9 B3GALT5 GPR25 LRRC47 INSC IFFO2 LPAR5 AHRR MBP DHDH ZAN COX6A2 GPR160 AGRN TEX13A NOMO3 MYMK CHST2 CTSF RNF223 LTBR SLC12A1 SQSTM1 ARAP2 LGR6 PLEKHN1 PHLDA2 AQP9 GCNT4 ZNF875 NPFF GARIN5A TBX2 RSPH6A GPR12 ZNF354C ITGA3 FILIP1L C9 BAHD1 CCL25 NPY TRIML2 PRRX1 SULT1A4 ITIH5 SRD5A2 DPPA3 SLC5A4 VSIG2 USP50 IGFBP1 RTP3 ADRA2A PDGFB HPN C16orf78 MRGPRE PRKAG3 THY1 FGF16 CPA4 CD3D RASL11A MOS NTS SERPINB5 NR5A1 ZNF585B LCP2 PEAR1 SOX18 PTGER4 FOXL1 ORM2 LRMDA DEFB103A PCP4L1 KRT5 NDUFC2-KCTD14 MATK FAM9A SULT6B1 PRSS57 TNNI1 CXCL10 KLF18 MUCL1 LAD1 SOX14 TIGIT OVOL1 RAB43 RBM47 TLE6 C3AR1 SLC39A2 EREG MAFA CPN1 PCDHGA11 TFAP2C TUSC1 MELTF TAP1 SLPI IGF2 KCNN4 UQCRHL ELAVL4 PRSS21 FCMR ATP1A3 GRHL3 C3 CCR9 SCGB1D2 ADGRL4 ADAMTS5 GSTA3 TMEM204 DSG3 BCAR1 PLD6 LAMA5 DGAT2L6 SCNN1A STING1 DDX43 OR52I1 PCDHB5 PDX1 KRT78 ICA1 PNMA5 WIF1 GATA5 CCDC68 FAM216B RGCC CREB3L1 FMOD SMIM5 CFAP57 ZP4 OR3A1 HHLA2 MBOAT1 COL12A1 GADD45B ACTA1 CRYAB SPDYC DMRTB1 TCL1A ARHGAP10 HBA2 HNRNPCL2 RCN3 SCNN1G CXCL16 LARGE2 SMPD1 DUSP8 ANKRD30A CAVIN3 RFLNB KLRG2 AADACL3 IL27 HAPLN1 CSRP1 CLMB OR2G6 TNFRSF18 CRYBG2 CLCA2 BHLHA9 PAK6 CRISP3 CD19 PLPP2 CHI3L2 SLC37A1 DMBT1 C11orf52 MUC2 CSRNP1 SNAI3 DENND1C PSD4 PLAAT5 ZNF572 C6orf132 GNA14 KLRC4-KLRK1 F3 PHLDA3 EPN3 SIGLEC6 KLRF1 FA2H TBC1D3C CDC42EP5 COL10A1 MS4A6E KRT14 MAT1A MYL11 TNS4 CHPF2 SPAG11B PSCA ZNF90 COL5A1 RXFP3 DND1 SYP MUC7 UNC13D CD300LB SHISA7 AKR1C3 MAL MFSD6L ZFP57 PPIAL4E CYP1A1 FKBP11 LGALS7B SLC17A7 SERPINF2 HLX SOWAHB GIMAP7 MS4A15 C14orf180 THSD1 PTPRN2 NMNAT2
